Gene lists read by software from the paper's tables and supplementary files (Rummagene). Names were converted to human gene symbols, whatever the organism studied; row order is not kept.

Genes (43): ITGA1, PCMT1, MAP4, CLDN4, CENPF, PROS1, MT1A, IFITM2, MT1B, ABLIM3, MT2A, RBPMS, WDR47, DUSP3, TGM2, STOM, IGFBP4, RCAN1, RNF11, CES1, SERINC1, TGFBR3, SOX4, CCNB1, BUB1B, MT1E, C1QB, AOX1, SLC39A6, S100A8, MT1H, RDX, GLRX, ACKR1, GAS6, G0S2, SERPING1, F13A1, FEZ1, PCLAF, MT1F, TOP2A, CYB5R3
Column: bmi-2009-057.nxml--Gene_symbol
Caption: 47 distinct multi-cancer biomarkers in liver, prostate and lung cancers were identified as batchII-MBs (**Table 5**)  The 44 batchII-MBs overlapped by pair-wise comparisons of liver, prostate and lung data sets (liv-pro-MB, liv-lun-MB, pro-lun-MB). The first 12 genes with asterisk overlapped batchI-MBs. The signed mean fold change shows mean fold change of tumor versus normal when positive (up-regulation) and normal versus tumor when negative (down-regulation)ABLIM3AOX1CCNB1CENPFCES1DSCR1GLRXIGFBP4MT1BMT1EMT1FMT1HBUB1BC1QBCLDN4CYB5R3DARCDUSP3F13A1FEZ1G0S2GAS6IFITM2ITGA1KIAA0101LOC400879MAP4MT1AMT2APCMT1PROS1RBPMSRDXRNF11S100A8SERINC1SERPING1SLC39A6SOX4STOMTGFBR3TGM2TOP2AWDR47

Paper: PMC2716681
